Gene lists read by software from the paper's tables and supplementary files (Rummagene). Names were converted to human gene symbols, whatever the organism studied; row order is not kept.

Genes (8): CISH SOCS1 SOCS2 SOCS3 SOCS4 SOCS5 SOCS6 SOCS7
Column: 12950_2024_423_MOESM3_ESM.docx-0-Gene

Paper: PMC11604016
